Paper: PMC9373545
Source: Rummagene, which extracts columns of genes from supplementary tables. Genes are given as human symbols even where the study used another organism, and not in the table's order.

Column: 12935_2022_2672_MOESM2_ESM.docx-0-Table_1_DEGs_Mucinous_VS_Adenocarcinoma_in_COAD
Caption: subtype commonly associated with the proximal colon and characterized by dedifferentiation and mucin production [**2**]  Additional file 2: Table S1. Differentially expressed genes Mucinous vs Adenocarcinoma in COAD
Genes (292): ABCA4, ADAM12, ADAMTSL4, ADGRG3, AIRE, ALDH1A2, ALOX15B, AMPH, ANO7, ANXA10, AQP3, AQP9, AVPR1A, B3GNT6, BCAT1, BEX1, BMPR1B, C1orf105, CACNA1B, CALB1, CALCA, CAMKV, CBFA2T3, CCBE1, CCDC144A, CCK, CCL25, CD300E, CD300LG, CD70, CEL, CELF3, CFAP46, CHGB, CHRNB2, CLDN18, CLDN6, CLDN8, CLDN9, CLEC5A, CNDP1, CNGA3, CNTN1, COL24A1, COL6A5, COLEC10, CP, CPLX2, CPN1, CPS1, CSF2RB, CSF3R, CTNNA2, CXCL5, CXCL8, CXCR1, CXCR2, CYP1B1, CYP24A1, CYP2W1, CYP3A4, CYP4F8, DBH, DGKB, DIRAS1, DRD2, DSEL, DUSP15, ELOVL2, EMX2, EPYC, EREG, ERVFRD-1, ERVH48-1, EYA1, F10, F7, FABP4, FAM177B, FAM181B, FBXO40, FCAR, FCGBP, FCGR2C, FCGR3B, FER1L6, FFAR2, FGB, FGGY, FGL1, FPR1, FPR2, FZD10, G0S2, GALNT8, GAS1, GBX2, GCG, GDF10, GFAP, GLDC, GLRA2, GLYATL2, GNG4, GPR143, GPR83, GRK1, GRPR, H1-2, H1-3, H1-4, H1-5, H2AC12, H2AC13, H2AC14, H2AC17, H2AC20, H2AC21, H2AC4, H2AC7, H2BC10, H2BC11, H2BC13, H2BC14, H2BC17, H2BC18, H2BC26, H2BC4, H2BC7, H3C1, H3C11, H3C12, H3C13, H3C4, H4C1, H4C12, H4C2, H4C3, H4C4, H4C8, HCAR2, HCAR3, HEPHL1, HRH2, HS3ST3B1, HS3ST4, HSPA2, HSPB3, IGF2BP1, IGFALS, IGFL3, IGSF23, IL17REL, IL1B, INSL4, ISM2, ITGAD, ITGAX, ITLN2, KCNJ15, KIF19, KIRREL3, KLK3, KLK5, KLRG2, KNG1, KRT14, KRT40, KRT6C, KRT7, LBP, LEP, LIPC, LPO, LY6G6D, M1AP, MAGEA11, MAGEB17, MAP7D2, MEFV, MGAM, MMP13, MSMB, MTTP, MUC2, MUC5AC, MUC5B, MUCL3, MYBPHL, MYCN, NEFL, NKD1, NNAT, NOTUM, NPTX2, NRK, NTS, OIT3, OPRD1, ORM1, OSM, PADI3, PAEP, PAH, PAK5, PCDH19, PCSK1N, PEG10, PIPOX, PKLR, PLA2G12B, PLAAT5, PLEKHG4B, PLIN4, PNLIPRP2, PON1, PPBP, PRND, PROK2, PRRG3, PRSS2, PRSS33, PRSS56, PTF1A, PTGS2, R3HDML, RAB26, RAB3B, RASD1, RBP2, REEP1, REG1A, REG4, REP15, RGR, RHBDL3, RIIAD1, RORB, RUBCNL, RUNDC3A, S100A12, S100A8, SCEL, SERPINA10, SERPINA7, SEZ6L, SFTPC, SHISA3, SHISA9, SIGLEC5, SIX3, SLAIN1, SLC11A1, SLC13A3, SLC14A1, SLC16A7, SLC19A3, SLC22A11, SLC22A31, SLC26A9, SLC30A2, SLC6A4, SLITRK4, SMTNL2, SOHLH1, SPACA3, SPDEF, SPINK4, SPMIP5, SPRR2A, SST, STEAP4, SULT2A1, SYN3, SYNGR4, TCN1, TFF2, TKTL1, TMEM132C, TMEM252, TMPRSS11E, TNNC2, TPH1, TRARG1, TREM1, TRIM54, UGT2B4, VGLL3, VWA5B1, XPNPEP2, ZNF385B, ZNF556

Column: 12935_2022_2672_MOESM3_ESM.docx-0-Table_2_DEGs_Mucinous_VS_Adenocarcinoma_in_READ
Caption: 205 up-regulated and 112 down-regulated genes were identified in COAD. On the other hand, 2**3**  Additional file 3: Table S2. Differentially expressed genes Mucinous vs Adenocarcinoma in READ
Genes (254): ABCA4, ABCC2, ABCC8, ACTL8, ADGRE3, ADGRF4, ADGRG3, ADRB1, ALDH1A2, ALOX15B, ANGPTL4, ANXA10, APCDD1L, APOBEC3A, AQP3, AQP9, ARL9, ATOH1, B3GNT6, BCL2A1, BMPR1B, BRINP3, C2CD4C, C4BPB, C5orf46, CA8, CA9, CABP7, CACNA2D2, CACNG4, CALML3, CAPN9, CASS4, CBFA2T3, CBLIF, CCDC175, CCDC187, CCL3, CCL3L3, CCL4, CCL4L2, CCL7, CD300E, CD69, CHRDL2, CHST6, CITED1, CLC, CLEC4A, CLEC5A, CNDP1, COL16A1, COL2A1, CSF2, CSF3, CSF3R, CTCFL, CXCL6, CXCL8, CXCR1, CXCR2, CYP4F8, CYTL1, DBH, DGKB, DHRS2, DNER, DRP2, DUSP15, DUSP4, ELAPOR1, ENTREP1, EOMES, EPHB6, ERICH4, ERMN, F10, F7, FAM174B, FAM177B, FCAR, FCGBP, FCGR3B, FCN1, FER1L6, FFAR2, FGL1, FOLR1, FOXI1, FPR1, FPR2, FZD9, G0S2, GABRP, GALNT8, GALNTL6, GFI1, GFPT2, GP2, GPAT2, GPIHBP1, GPR84, GREP1, GRIN1, GRIP2, HCAR2, HCAR3, HOXD10, HOXD11, HSPA2, HYAL1, IDO1, IGF2, IGFALS, IGSF23, IL11, IL1A, IL1B, IL1R2, IL1RN, IL23A, IL24, IL6, INSM1, IRX3, ISM2, ITLN2, KANK4, KCNJ15, KCNT1, KIF19, KIF6, KIR2DL4, KIT, KLHL32, KLK11, KLK12, KLK15, KLK2, KLK3, LILRA2, LPO, LRRC26, LY6G6D, MARCO, MCEMP1, MCHR1, MEFV, MMP1, MMP8, MSMB, MTUS2, MUC2, MUC5AC, MUC6, MYO18B, MYO3B, NEFL, NMUR2, NPW, NRG4, NTSR1, OPRD1, OSM, PADI4, PAEP, PCP4L1, PCSK1, PDE4B, PI15, PIPOX, PLEK, PPP4R4, PRKCG, PRND, PROK2, PRSS2, PRSS33, PTGER2, PTGS2, PTPRN, R3HDML, RAB26, RAB3B, RAMP1, RARRES1, RASD1, REG4, REP15, RHBDL3, RIMS3, S100A12, S100A8, S100A9, SDK2, SERPINA1, SERPINB2, SERPINE1, SFTPA1, SFTPB, SH2D6, SHF, SHISA3, SHISA9, SHOX2, SLAIN1, SLAMF9, SLC11A1, SLC18A1, SLC19A3, SLC26A3, SLC51B, SLITRK5, SLITRK6, SMOC2, SPACA3, SPDEF, SPINK4, SPP1, SPTB, SRGN, SSUH2, ST8SIA6, SYCP2L, SYT5, TCN1, TDO2, TFF1, TH, TMEM132B, TMEM61, TMEM63C, TNFAIP6, TNFRSF11B, TNNC2, TOX, TPH1, TPSG1, TREM1, TRIM7, TRPV6, TUBB4A, UGT2B15, UGT2B17, UNC93A, VEPH1, VMO1, VNN2, VSIG8, WFDC2, WNT11, WNT7B, WNT9A, XPNPEP2
